Paper: PMC12285028
Source: Rummagene, which extracts columns of genes from supplementary tables. Genes are given as human symbols even where the study used another organism, and not in the table's order.

Column: 40478_2025_2078_MOESM4_ESM.xlsx-DEGs-ENSEMBL
Genes (607): A4GALT, ABAT, ABCA10, ABCA5, ABCA6, ABCA9, ABCC2, ABCD2, ACAN, ACOT1, ACSL6, ACTL6B, ACTRT3, ADAMTS15, ADAMTS17, ADGRV1, ADM2, ADORA2A, ADORA2B, ADRA1A, ADRA2A, ADRA2B, AGFG2, ALKAL2, ALLC, AMH, AMIGO2, ANGPTL1, ANGPTL6, ANKRD35, ANXA2, ANXA4, APBA1, APOBEC3C, ARID5B, ARNT2, ARVCF, ASCL1, ATAD3C, ATP1A3, ATP1B2, ATP2B2, ATP6V1C2, ATP8B1, AUTS2, B4GALT1, BAIAP2L1, BCR, BDH2, BICC1, BLACAT1, BMP2, BRINP3, BRME1, BTG2, BTNL9, C1QTNF2, C1QTNF4, C20orf141, C22orf31, C3orf70, CA12, CACNA1E, CACNA2D2, CACNG5, CACNG7, CAMK2N2, CASP1, CBLN1, CBR1, CCDC125, CCDC177, CCDC33, CCNJL, CCS, CD68, CDC42EP4, CDH23, CEACAM16, CELF2, CFAP20DC, CFAP92, CFH, CHCHD10, CHD7, CHI3L2, CHIC2, CHRDL1, CHRNA3, CHRNA9, CHST3, CHST8, CIMAP1C, CIROZ, CLDN4, CLEC12B, CNTFR, CNTN4, COBL, COL13A1, COL2A1, COLGALT2, CPNE9, CPPED1, CPSF4L, CRHR1, CRIM1, CRY1, CSPG4, CTSF, CTSV, CTXND1, CUL9, DAAM1, DACH1, DAXX, DDR1, DENND1B, DGCR6, DHRS4, DHRS4L2, DISP3, DLGAP3, DLL1, DLL3, DMRTA2, DMTN, DNAH9, DOK4, DPPA2, DPYSL4, DRC4, DRP2, EBF3, ECEL1, ECHDC2, EFCC1, ELK3, ELMO1, ELN, ENOSF1, ENTPD8, EPHA2, EPHB3, EPS8L2, ERBB2, ERFE, ESPNL, ETS2, FAAH, FABP7, FAM110C, FAM163B, FAM222A, FAM43A, FBN1, FBXL2, FBXO17, FBXO4, FBXW7, FER1L5, FEZF2, FGFBP3, FILIP1, FN1, FOSL1, FOXC2, FOXO1, FRG2C, FRMD4A, FRMPD3, FRRS1L, FUT7, FZD10, GABBR2, GABRQ, GADD45G, GAGE12B, GAGE12F, GAL3ST3, GAL3ST4, GALNT17, GAS6, GAST, GFI1, GGACT, GHRH, GJB4, GJB5, GLCCI1, GMPR, GNAO1, GNAZ, GNG2, GNPDA1, GOLGA6L2, GPC3, GPC4, GPR50, GPRC5B, GPX8, GRHL1, GRIK2, GRIK3, GSC, GSTM4, GSTO1, H3Y1, H3Y2, HACD1, HAP1, HAPLN1, HCCS, HERC3, HES5, HES6, HLA-DRA, HMSD, HMX3, HOGA1, HOXA10, HOXA4, HOXD9, HSBP1L1, HSPA12A, HSPA1A, HSPB6, ID3, IFI44L, IGFBP2, IGFBP3, IGLON5, IL17RB, IL17RC, IL18, ILDR2, INSM1, INSM2, IQCJ-SCHIP1, IQSEC2, IRF7, IRX1, IRX4, ISL1, ITGA6, ITPKB, ITPRIPL2, JADE3, JAG1, KANK2, KANK4, KCND3, KCNJ10, KCNN3, KCTD14, KCTD8, KDM4E, KHDC1, KHNYN, KIAA1210, KIAA1958, KIF21A, KISS1R, KLF12, KLHL25, KREMEN1, KRT75, KRTAP2-3, KRTAP4-8, KRTAP4-9, LAMB3, LAMP2, LASP1, LDHA, LGI3, LHX3, LINS1, LMNB1, LMO2, LOC128706666, LPA, LRAT, LRATD1, LRP1B, LRRN1, LRRN4, LRRTM2, MAEL, MAF, MAGI1, MAGIX, MAN1C1, MAP1LC3C, MAP3K8, MAPK13, MASP2, MBD3L2B, MBD3L3, MDGA1, MFSD2A, MIA, MID1, MINAR1, MISP3, MLC1, MLH3, MLXIP, MMP14, MMP24, MPPED1, MRAP2, MSI1, MSN, MTARC2, MTMR10, MUC1, MYBL1, MYC, MYCL, MYCN, MYLK2, MYMK, MYO10, NACC2, NCAN, NEU4, NEURL2, NFAM1, NFIX, NFKBIE, NHS, NKPD1, NKX2-2, NKX2-5, NNAT, NOXO1, NPDC1, NPTX2, NR2F1, NRARP, NRCAM, NRG2, NSUN5, NTN1, NTSR1, NUDT19, NUP93, OLIG1, OTOGL, OTULINL, PAK5, PARM1, PAX3, PAX6, PAX9, PBX1, PCBP3, PCDH17, PCDH8, PCDHA4, PCK2, PCP4, PDE2A, PDE4B, PDGFD, PDX1, PEG3, PELI1, PGBD5, PHEX, PHLDA3, PIPOX, PKP3, PLEKHA7, PLK5, PLOD1, PLP2, PLSCR1, PLXNA4, PNMA6A, PNMA8B, PNPO, POR, POU3F1, POU3F2, POU4F2, PPM1E, PPP1R16B, PPP4R4, PRAMEF1, PRAMEF14, PRAMEF2, PRAMEF8, PRDM16, PRELID2, PRICKLE3, PROM2, PRR35, PRSS33, PSD, PSRC1, PTCH2, PTCHD1, PTGIR, PTHLH, PTN, PTPN14, PTPRH, PTPRN2, PTPRQ, PTRH1, QNG1, RAB26, RAB33A, RAB34, RAB36, RALGAPA2, RANBP3L, RASSF4, RBFOX3, RBKS, RBM46, RBPMS, RELL2, REPS2, RFPL4AL1, RFPL4B, RFX4, RGMB, RGPD4, RGS16, RHBDL3, RHOXF1, RIC3, RIMKLA, RIPPLY2, RLBP1, RNF17, RPH3A, RPS6KA2, RRAS, RTKN, RTL9, RTN3, RTN4RL1, RUNDC3A, RXFP2, S100A11, S100A13, S100A6, S100A9, SACK1H, SALL4, SCD5, SCG2, SCHIP1, SCUBE1, SCUBE3, SDK1, SDK2, SELENOV, SEMA3C, SEMA3G, SEMA5B, SEPTIN4, SERINC5, SERPINA3, SERPINB8, SEZ6L, SGMS2, SGPP2, SH3GLB1, SHB, SHISA8, SHISAL1, SHROOM1, SIGIRR, SIPA1, SIPA1L3, SIX6, SLC12A4, SLC25A45, SLC2A11, SLC39A4, SLC4A8, SMARCA2, SMIM5, SMOC1, SMOC2, SMPDL3A, SMS, SNCA, SNTG2, SORBS1, SOX1, SOX5, SOX9, SPATA18, SPATA25, SPTSSA, SRC, SRGAP3, SSH3, STAC2, STEAP3, STRIP2, STX3, SUSD4, SUSD6, SYCE1L, SYN2, SYNC, SYTL3, TACC2, TAF11L12, TBC1D3, TBC1D3E, TBC1D3G, TBX20, TBX3, TC2N, TCF12, TCF15, TESMIN, TEX14, TFAP2A, TH, TICAM1, TIGD3, TLCD2, TLX2, TLX3, TMEM117, TMEM121B, TMEM132B, TMEM176B, TMEM179, TMEM238, TMEM255A, TMEM271, TMEM72, TMOD1, TMT1B, TNFRSF10D, TNFRSF12A, TNS3, TOX, TOX3, TPM4, TPPP3, TRAF3IP2, TRAF3IP3, TRAM2, TRARG1, TRIM14, TRIM25, TRIM43, TRIM43B, TRIM47, TRIM48, TRIM49, TRIM49B, TRIM49C, TRIM49D1, TRIM49D2, TRIM5, TRIP6, TTBK1, TTYH1, TUBA1C, TUBB2B, TWIST2, TXNIP, U2AF1, UAP1L1, UBD, UGP2, UMODL1, UNC93B1, USP49, UST, VAT1, VGF, VGLL3, VPS37B, VRK2, VSTM2B, WFDC2, WIPF3, WLS, WNT11, WNT3A, WSCD1, YBX2, ZAR1, ZBTB33, ZC2HC1A, ZDHHC9, ZFP36L1, ZIM2, ZNF280B, ZNF501, ZNF729, ZNF775, ZNF99, ZSWIM6, ZXDA

Column: 40478_2025_2078_MOESM4_ESM.xlsx-DEGs-SYMBOL
Genes (606): A4GALT, ABAT, ABCA10, ABCA5, ABCA6, ABCA9, ABCC2, ABCD2, ACAN, ACOT1, ACSL6, ACTL6B, ACTRT3, ADAMTS15, ADAMTS17, ADGRV1, ADM2, ADORA2A, ADORA2B, ADRA1A, ADRA2A, ADRA2B, AGFG2, ALKAL2, ALLC, AMH, AMIGO2, ANGPTL1, ANGPTL6, ANKRD35, ANXA2, ANXA4, APBA1, APOBEC3C, ARID5B, ARNT2, ARVCF, ASCL1, ATAD3C, ATP1A3, ATP1B2, ATP2B2, ATP6V1C2, ATP8B1, AUTS2, B4GALT1, BAIAP2L1, BCR, BDH2, BICC1, BLACAT1, BMP2, BRINP3, BRME1, BTG2, BTNL9, C1QTNF2, C1QTNF4, C20orf141, C22orf31, C3orf70, CA12, CACNA1E, CACNA2D2, CACNG5, CACNG7, CAMK2N2, CASP1, CBLN1, CBR1, CCDC125, CCDC177, CCDC33, CCNJL, CCS, CD68, CDC42EP4, CDH23, CEACAM16, CELF2, CFAP20DC, CFAP92, CFH, CHCHD10, CHD7, CHI3L2, CHIC2, CHRDL1, CHRNA3, CHRNA9, CHST3, CHST8, CIMAP1C, CIROZ, CLDN4, CLEC12B, CNTFR, CNTN4, COBL, COL13A1, COL2A1, COLGALT2, CPNE9, CPPED1, CPSF4L, CRHR1, CRIM1, CRY1, CSPG4, CTSF, CTSV, CTXND1, CUL9, DAAM1, DACH1, DAXX, DDR1, DENND1B, DGCR6, DHRS4, DHRS4L2, DISP3, DLGAP3, DLL1, DLL3, DMRTA2, DMTN, DNAH9, DOK4, DPPA2, DPYSL4, DRC4, DRP2, EBF3, ECEL1, ECHDC2, EFCC1, ELK3, ELMO1, ELN, ENOSF1, ENTPD8, EPHA2, EPHB3, EPS8L2, ERBB2, ERFE, ESPNL, ETS2, FAAH, FABP7, FAM110C, FAM163B, FAM222A, FAM43A, FBN1, FBXL2, FBXO17, FBXO4, FBXW7, FER1L5, FEZF2, FGFBP3, FILIP1, FN1, FOSL1, FOXC2, FOXO1, FRG2C, FRMD4A, FRMPD3, FRRS1L, FUT7, FZD10, GABBR2, GABRQ, GADD45G, GAGE12B, GAGE2C, GAL3ST3, GAL3ST4, GALNT17, GAS6, GAST, GFI1, GGACT, GHRH, GJB4, GJB5, GLCCI1, GMPR, GNAO1, GNAZ, GNG2, GNPDA1, GOLGA6L2, GPC3, GPC4, GPR50, GPRC5B, GPX8, GRHL1, GRIK2, GRIK3, GSC, GSTM4, GSTO1, H3Y1, H3Y2, HACD1, HAP1, HAPLN1, HCCS, HERC3, HES5, HES6, HLA-DRA, HMSD, HMX3, HOGA1, HOXA10, HOXA4, HOXD9, HSBP1L1, HSPA12A, HSPA1A, HSPB6, ID3, IFI44L, IGFBP2, IGFBP3, IGLON5, IL17RB, IL17RC, IL18, ILDR2, INSM1, INSM2, IQSEC2, IRF7, IRX1, IRX4, ISL1, ITGA6, ITPKB, ITPRIPL2, JADE3, JAG1, KANK2, KANK4, KCND3, KCNJ10, KCNN3, KCTD14, KCTD8, KDM4E, KHDC1, KHNYN, KIAA1210, KIAA1958, KIF21A, KISS1R, KLF12, KLHL25, KREMEN1, KRT75, KRTAP2-3, KRTAP4-8, KRTAP4-9, LAMB3, LAMP2, LASP1, LDHA, LGI3, LHX3, LINS1, LMNB1, LMO2, LOC128706666, LPA, LRAT, LRATD1, LRP1B, LRRN1, LRRN4, LRRTM2, MAEL, MAF, MAGI1, MAGIX, MAN1C1, MAP1LC3C, MAP3K8, MAPK13, MASP2, MBD3L2B, MBD3L3, MDGA1, MFSD2A, MIA, MID1, MINAR1, MISP3, MLC1, MLH3, MLXIP, MMP14, MMP24, MPPED1, MRAP2, MSI1, MSN, MTARC2, MTMR10, MUC1, MYBL1, MYC, MYCL, MYCN, MYLK2, MYMK, MYO10, NACC2, NCAN, NEU4, NEURL2, NFAM1, NFIX, NFKBIE, NHS, NKPD1, NKX2-2, NKX2-5, NNAT, NOXO1, NPDC1, NPTX2, NR2F1, NRARP, NRCAM, NRG2, NSUN5, NTN1, NTSR1, NUDT19, NUP93, OLIG1, OTOGL, OTULINL, PAK5, PARM1, PAX3, PAX6, PAX9, PBX1, PCBP3, PCDH17, PCDH8, PCDHA4, PCK2, PCP4, PDE2A, PDE4B, PDGFD, PDX1, PEG3, PELI1, PGBD5, PHEX, PHLDA3, PIPOX, PKP3, PLEKHA7, PLK5, PLOD1, PLP2, PLSCR1, PLXNA4, PNMA6A, PNMA8B, PNPO, POR, POU3F1, POU3F2, POU4F2, PPM1E, PPP1R16B, PPP4R4, PRAMEF1, PRAMEF14, PRAMEF2, PRAMEF8, PRDM16, PRELID2, PRICKLE3, PROM2, PRR35, PRSS33, PSD, PSRC1, PTCH2, PTCHD1, PTGIR, PTHLH, PTN, PTPN14, PTPRH, PTPRN2, PTPRQ, PTRH1, QNG1, RAB26, RAB33A, RAB34, RAB36, RALGAPA2, RANBP3L, RASSF4, RBFOX3, RBKS, RBM46, RBPMS, RELL2, REPS2, RFPL4AL1, RFPL4B, RFX4, RGMB, RGPD4, RGS16, RHBDL3, RHOXF1, RIC3, RIMKLA, RIPPLY2, RLBP1, RNF17, RPH3A, RPS6KA2, RRAS, RTKN, RTL9, RTN3, RTN4RL1, RUNDC3A, RXFP2, S100A11, S100A13, S100A6, S100A9, SACK1H, SALL4, SCD5, SCG2, SCHIP1, SCUBE1, SCUBE3, SDK1, SDK2, SELENOV, SEMA3C, SEMA3G, SEMA5B, SEPTIN4, SERINC5, SERPINA3, SERPINB8, SEZ6L, SGMS2, SGPP2, SH3GLB1, SHB, SHISA8, SHISAL1, SHROOM1, SIGIRR, SIPA1, SIPA1L3, SIX6, SLC12A4, SLC25A45, SLC2A11, SLC39A4, SLC4A8, SMARCA2, SMIM5, SMOC1, SMOC2, SMPDL3A, SMS, SNCA, SNTG2, SORBS1, SOX1, SOX5, SOX9, SPATA18, SPATA25, SPTSSA, SRC, SRGAP3, SSH3, STAC2, STEAP3, STRIP2, STX3, SUSD4, SUSD6, SYCE1L, SYN2, SYNC, SYTL3, TACC2, TAF11L12, TBC1D3, TBC1D3E, TBC1D3G, TBX20, TBX3, TC2N, TCF12, TCF15, TESMIN, TEX14, TFAP2A, TH, TICAM1, TIGD3, TLCD2, TLX2, TLX3, TMEM117, TMEM121B, TMEM132B, TMEM176B, TMEM179, TMEM238, TMEM255A, TMEM271, TMEM72, TMOD1, TMT1B, TNFRSF10D, TNFRSF12A, TNS3, TOX, TOX3, TPM4, TPPP3, TRAF3IP2, TRAF3IP3, TRAM2, TRARG1, TRIM14, TRIM25, TRIM43, TRIM43B, TRIM47, TRIM48, TRIM49, TRIM49B, TRIM49C, TRIM49D1, TRIM49D2, TRIM5, TRIP6, TTBK1, TTYH1, TUBA1C, TUBB2B, TWIST2, TXNIP, U2AF1, UAP1L1, UBD, UGP2, UMODL1, UNC93B1, USP49, UST, VAT1, VGF, VGLL3, VPS37B, VRK2, VSTM2B, WFDC2, WIPF3, WLS, WNT11, WNT3A, WSCD1, YBX2, ZAR1, ZBTB33, ZC2HC1A, ZDHHC9, ZFP36L1, ZIM2, ZNF280B, ZNF501, ZNF729, ZNF775, ZNF99, ZSWIM6, ZXDA

Column: 40478_2025_2078_MOESM5_ESM.xlsx-Sheet1-SYMBOL; 40478_2025_2078_MOESM5_ESM.xlsx-Sheet1-ENSEMBL_primary; 40478_2025_2078_MOESM5_ESM.xlsx-Sheet1-ENSEMBL_cell_line
Genes (20): ADGRV1, ASCL1, CACNA1E, GABBR2, GOLGA6L2, HOXA4, HOXD9, ILDR2, KIF21A, LRAT, MAGI1, PLXNA4, POU3F1, POU3F2, RAB33A, RTN3, SOX1, TBC1D3E, TOX3, WSCD1
